Paper: PMC9747319
Source: Rummagene, which extracts columns of genes from supplementary tables. Genes are given as human symbols even where the study used another organism, and not in the table's order.

Column: BMRI2022-6113093.pdf-11-Gene_symbol
Genes (48): ALDH2, AMD1, AOC3, ARG1, BCL2L1, CASP3, CXCR2, CYP3A4, DAO, DRD1, DRD4, ERN1, FBP1, GAA, GAPDH, GBA1, GBA2, GLB1, GLUL, GSK3A, GSR, HCAR2, HK2, HSPA5, IDH1, LAP3, LRRK2, MAP3K5, MAP3K7, MAPK10, MAPK8, MAPK9, MAPT, NOS1, NOS3, NOX4, P4HA1, PLA2G1B, PSMB5, PTGS2, RAF1, SLC6A3, SLC6A4, SPTLC1, TK1, TLR4, TNF, TP53

Column: BMRI2022-6113093.pdf-12-Gene_symbol
Genes (48): ADORA1, AKT1, AKT3, ALOX12, ALOX5, BRAF, CTSD, CYP2C19, CYP2C9, CYP2D6, DRD2, DRD3, DRD5, EPHX2, FYN, GRIA2, GRK2, GRM5, GSK3B, HRAS, HTR1A, HTR1B, HTR2A, HTR2B, HTR2C, HTR6, HTR7, KNG1, LYN, MAP2K1, MAP2K2, MAPK1, MAPK11, MAPK14, MAPK3, OPRD1, PIK3CA, PLA2G4A, PLD1, PLD2, PPP2CA, PRKCA, PRKCB, PRKCG, PTGES, PTGS1, ROCK1, ROCK2
